Paper: PMC11283471
Gene lists read by software from the paper's tables and supplementary files (Rummagene). Names were converted to human gene symbols, whatever the organism studied; row order is not kept.

Column: 41598_2024_67192_MOESM1_ESM.pdf-4-Gene_name
Genes (30): AADAC ACADM ACADVL ACTL6A CLUH CPT1A CYP2A7 CYP3A4 CYP3A5 DIP2B DYNC1LI2 ECH1 ENAH EXOSC8 FABP1 FAM184B GSTM4 HCFC1 HSD17B4 HSD3B7 INSR ITGA2 LMAN2L NOP58 OAT PABPC1 PDIA5 RAB8A RTCA TATDN1

Column: 41598_2024_67192_MOESM1_ESM.pdf-5-Gene
Genes (30): ADH1B ALDH16A1 ALDOC ANXA6 APOA5 C1S C4B CALML5 DDC DGLUCY ENO3 FGL1 GLS2 GLYATL1 GM2A GSTM1 GSTM3 GSTT1 HMGCR LBP LETM1 LRRFIP1 LTA4H MACROH2A2 NNMT OAS2 PLG SULT1A1 TLN1 UBA1

Column: 41598_2024_67192_MOESM2_ESM.xlsx-ADME-proteins_subset-Gene_name
Genes (224): ABCA6 ABCA8 ABCB1 ABCB10 ABCB11 ABCB4 ABCB6 ABCB7 ABCB8 ABCC1 ABCC2 ABCC3 ABCC6 ABCD1 ABCD3 ABCE1 ABCF1 ADH1A ADH1B ADH1C ADH4 ADH5 ADH6 ADHFE1 AHR ALDH1A1 ALDH1B1 ALDH2 ALDH3A2 ALDH4A1 ALDH5A1 ALDH6A1 ALDH7A1 ALDH8A1 ALDH9A1 ANP32A AOX1 APOA2 ARSA BDH2 CALR CAT CBR1 CBR3 CES1 CES2 CFL1 COL18A1 COMT COPS2 CROT CRP CRYZ CTBP1 CYB5A CYB5R1 CYB5R3 CYP1A1 CYP1A2 CYP20A1 CYP27A1 CYP2A6 CYP2A7 CYP2B6 CYP2C18 CYP2C19 CYP2C8 CYP2C9 CYP2D6 CYP2E1 CYP2J2 CYP3A4 CYP3A5 CYP3A7 CYP4A11 CYP4F11 CYP4F12 CYP4F2 CYP4F3 CYP4V2 CYP51A1 CYP7A1 CYP7B1 CYP8B1 DAP3 DDX17 DDX5 DHRS1 DHRS2 DHRS3 DHRS4 DHRS7 DHRS7B DHX9 DPYD EDF1 EPHX1 EPHX2 FLII FMO3 FMO4 FMO5 G6PD GCLC GCLM GET3 GPX1 GPX2 GPX4 GSN GSR GSS GSTA2 GSTK1 GSTM1 GSTM3 GSTM4 GSTO1 GSTP1 GSTT1 GSTZ1 HAGH HDAC1 HMGB1 HMGB2 HMGCR HMOX1 HMOX2 HNF4A HNMT HSD11B1 HSD17B11 IGF2R MAOA MAOB MAT1A METAP1 MGST1 MGST3 MTA2 NAT2 NEDD4 NFKB1 NFKB2 NNMT NONO ORM1 ORM2 PA2G4 PARK7 PARP1 PGRMC1 PGRMC2 PHB2 PIN1 PLG PON1 PON2 PON3 POR PRKAB2 PRMT1 PRPF6 PSMB8 PSMC3 PSMC4 PSMC5 PSME3 PTMA RACK1 RAN RBM14 RBM39 RPL7 RPL7A RXRA SAFB SAFB2 SART3 SF3A1 SFPQ SLC16A1 SLC22A1 SLC22A7 SLC22A9 SLC67A1 SLCO1B1 SLCO2B1 SNW1 SOD1 SOD2 SPG7 SQSTM1 STAT3 SUB1 SULT1A1 SULT1A2 SULT1B1 SULT1E1 SULT2A1 SUMO1 TAP1 TPMT TRIM28 TRIP6 TSG101 TTR TXNRD2 UBE2L3 UBE3A UGT1A1 UGT1A3 UGT1A4 UGT1A6 UGT1A9 UGT2B10 UGT2B15 UGT2B4 UGT2B7 UNC45A UROC1 XDH XRCC5 YWHAH
